Paper: PMC12170491
Gene lists read by software from the paper's tables and supplementary files (Rummagene). Names were converted to human gene symbols, whatever the organism studied; row order is not kept.

Column: 12672_2025_Article_2944.nxml-Table_2-Genes
Genes (12): CD14, COL13A1, MAN2B1, HAVCR2, FGFR3, VAMP8, TYROBP, CTSK, FUCA1, TNFSF10, GM2A, LAPTM5

Column: 12672_2025_2944_MOESM1_ESM.xlsx-Table_S1-Genes
Genes (778): LMCD1, SULF1, RGS16, MOCOS, COL5A1, ACSS1, DPF2, ZNF219, CALR, LMOD3, LYN, PLSCR4, SDAD1, LYZ, GUSB, TOMM34, PHLDA1, WNT5A, NABP1, HLA-DOA, POLR2A, CRISPLD2, SPARC, PRC1, ZDHHC14, GDF6, MMP3, TSPAN13, BMERB1, MAPRE2, TBC1D2, FAM43A, IBSP, WAS, CLEC4A, TXNRD1, CRIP1, HES4, PAPPA, HBA1, SERPINF1, VSIG4, CHST13, FTH1, SCG5, MSANTD4, TMEM59L, NPNT, HOXA5, BASP1, MGST2, RGS1, APOE, HACD4, AXL, NCKAP1L, MVP, STAT1, MT2A, IRS2, C2, ALCAM, FNDC1, HCLS1, PPP3CC, ARHGEF6, TMEM106C, GADD45B, TOP2A, DYSF, MCM5, ICAM2, UCP2, ARHGDIB, COL1A2, IGFBP2, GREM1, LGMN, GADD45A, CYP1B1, PRCP, GSDMD, CCN1, SLC9D1, ASPM, FGD5, MAN2B1, CDK7, REEP1, NES, UHRF1, PELO, FXYD6, PHLDA3, HSD17B7, LDHA, SERPINB2, ITGB2, DKK1, CSRP2, VMO1, DECR2, FOXD1, SEMA4D, SRRM2, MAFB, CEBPB, FBLN1, GHITM, NAPRT, HBB, PLAT, ACP5, SEMA3A, ADAMTS4, RGS10, OAF, GLRX, PLIN2, BTG1, TAGLN, NQO1, CXCL14, COQ10B, ANGPTL4, DPYSL3, ARHGAP9, GPR183, TSPAN33, GMFG, CXCL6, NR2F1, INPP5D, CDKN1A, COLGALT1, PAWR, P3H1, KLF9, CD93, SH3BP4, CXCL10, MMP9, NPL, PGM1, ENO2, LFNG, HSPA6, RALGDS, PYGB, A2M, FMN2, GRPEL1, TNFSF10, CD53, IGFBP4, STC2, RRAS2, HAPLN1, COL18A1, CPXM1, NIBAN1, FHL2, MAMDC2, CTSC, GIMAP5, SDC2, CYBB, CEMIP2, ID2, DPT, CLEC11A, PTN, PCOLCE, ENPP2, PPP1R14A, CAV2, WASF3, TYROBP, STMN2, COL24A1, ARHGEF18, COX6C, TNFRSF11B, FAT3, MFNG, MT1F, MAOA, PLCG2, CYGB, SNX10, WBP4, SESN2, FGD3, CARHSP1, CDH5, NDUFAF1, GDF5, APOD, IGF2, APLNR, KIF2C, LMO2, NPAS1, CCL8, IGFBP5, LPCAT1, EDNRA, TMEM119, VWF, WASL, PTK7, ENC1, PLK4, KLHL21, TRAPPC4, LEF1, CD36, GPAM, MTHFD1L, TFPI, CD84, TRIP6, RPS27L, HIPK2, WNT5B, IGFBP6, HEY1, NT5E, CSF2RA, TSPAN9, TMBIM6, SPP1, CRABP2, AKIRIN2, AMOT, SELENOP, ADAP2, CPVL, PERP, PPP1R3C, STAMBPL1, GNA15, DENND2A, AEN, ATP6V0E1, GBP2, JAML, DDX21, ITPRIP, CEBPD, CTSZ, MXRA5, CORO1A, LIMA1, PCNP, ADM, NKX3-2, DLGAP5, RNF144A, COLEC12, SLC7A1, C1QB, TNFRSF12A, PHACTR2, PARVG, NUSAP1, HLA-DRB3, GAS6, MINDY1, FGFR3, CDH15, CENPF, MCFD2, SNCAIP, SERPINA3, TRAM1, MT1A, HLA-DQA1, CD74, PPP2R2A, C1QTNF5, GM2A, BMI1, CCN2, CHPT1, AP1S2, SLC27A3, GIMAP7, SOX18, RPS4X, JADE2, LEP, TMSB15A, SLCO2B1, SLC7A7, LTBP2, LDB2, DUSP5, LCP2, CD68, VAMP8, CDC20, RSPO3, CHST7, XPOT, KRTAP1-1, AEBP1, CHIC2, CTSK, GRAMD2B, TXNIP, SPATA18, TK1, PTGR1, HAS1, KCTD9, P4HA2, SLC37A2, FKBP5, FOXF2, CDC42EP2, PRDM4, NIP7, ANXA5, ZNFX1, IFI30, EVL, NECTIN3, CTSH, MKX, CKB, DHRS3, EFNA1, ALDH1A3, RAX2, CKS1B, COMP, SLC7A5, CXCL8, DEPP1, ZNF319, MOK, MCM4, PPA1, SLC38A1, ELL2, CAV1, ANKRD1, HMGB2, PFKP, GGH, CD33, ANGPT1, IGSF3, FAM167A, RGS4, LEPR, UBAP1, SDF2L1, SERPINH1, CCND1, CHST6, PPP1R15A, BRI3, FOSL1, RRAGD, GANAB, PARVA, AIF1, HLA-DQB1, EPB41L2, CRIM1, DDIT3, RNASE1, E2F2, BCL6, PRSS35, NFE2L2, FOXQ1, ITPR3, MAP4K2, SCRN1, RENBP, PNPLA2, AIF1L, GP1BB, TM4SF1, SOD2, PISD, RRS1, TBXAS1, MT1G, ALKBH7, GOT1, PDGFD, COL16A1, NDN, DSE, SDC4, CLDN5, FBXO32, KDM5B, DOCK2, SLIT2, DLX5, MFAP5, DHX32, SP7, AFF4, ANAPC13, GPNMB, NCALD, FJX1, AOX1, SH3PXD2A, SMOC2, RASGRP3, FDXR, ATP1B1, TDRD1, CFB, LHX2, NCKAP1, TSPAN7, BAMBI, ALOX5AP, CD163, DTL, SORT1, CITED2, KIF20A, FUCA1, COL1A1, GRN, PALLD, NUDT1, USP49, ODC1, DDOST, LAMA5, IGF2BP2, SSB, NEXN, STAB1, LCP1, SLC3A2, IFITM3, TSPYL1, HLA-DRA, CYTH4, EPAS1, RHOBTB3, HAUS2, GPSM3, SH3D19, GPX7, AQP1, GTF2E2, LOXL3, YBX3, DUSP14, GJA4, GPT2, LUM, GFPT1, FAM50B, AURKB, SLC25A6, RNASE6, APOB, COL13A1, WWP1, GCLC, CCL20, TIMMDC1, KRT7, EMC4, CXCL5, PTX3, EMILIN2, IMPA2, CHST3, PDE7B, MRPS22, IGSF6, IQGAP3, DUSP23, PLTP, PANX3, CCL5, PSAT1, ATG101, PRKD1, GFPT2, CHMP1B, ALPP, CEMIP, CRLF1, GIMAP8, TRIM22, ST3GAL4, MYOF, TMEM51, FOS, PLVAP, PLEKHA5, ATIC, MARCKSL1, CAVIN1, ANGPT2, STMN3, PLA2G7, VASH1, TMEM115, TNFRSF14, GGNBP2, CLIC6, DDAH1, BAIAP2L1, ELF1, OLAH, RND3, IL6, HSD11B1, PECAM1, PHB1, CXCL1, MS4A6A, SLC25A51, HLA-DRB4, ARID5B, MMP13, TYMS, IRF8, PLEKHO1, CCDC68, HSPA9, MEF2C, LAPTM4B, SIX4, MFGE8, RRM2B, SSU72, SLC44A1, NT5DC2, STARD8, LZTS1, PDK4, CD209, GAS1, VGLL3, FCGRT, CLCF1, SCPEP1, IL2RB, MMP11, RCOR2, TCF4, LPAR1, LBP, MS4A7, PDIA4, CSF1R, RAB3GAP1, TCEA3, DNAJA3, GSTO1, FOXO1, COL3A1, ADGRF5, KRT34, RRAS, MPP1, SRXN1, MCM8, PRKAG2, OS9, ARHGAP4, IFITM2, COL4A1, GUCY1A1, PLS3, CD9, TIMP4, CDCA8, NOP10, CCDC3, TSC22D1, NFIL3, CAMK2N1, LRRC15, S100A4, NIBAN2, CD59, FSTL1, SHTN1, EBP, ZNF521, MYC, MERTK, CLEC18C, PNMA2, REXO2, LRRC8D, RCN1, TMEM42, PPEF1, ASNS, SPI1, CYYR1, HCST, SVBP, DCUN1D3, PPT1, ADAMTS1, FEZ2, PLEK, CD14, C1QC, ABI3BP, INO80C, BTK, SQSTM1, CADM1, RPS6KA2, LAPTM5, ABRAXAS2, EMP1, F13A1, SFRP4, SRSF1, AVPI1, NNMT, ADH1A, LRP4, NRCAM, HLA-DMB, FYCO1, CDKN3, ANPEP, HEYL, TEAD2, ARRDC4, HADH, MXRA8, SERPINE2, HLA-DPA1, RABGEF1, FPR3, CHAMP1, CCNB2, MAP1LC3B, NPR3, CGNL1, TIPARP, HOXC8, COL5A2, ZNF622, ABCC3, CXCR4, CD48, P3H3, LAMC1, COL8A1, DCBLD2, RRP12, CADM3, PPFIBP2, CCNG1, GDF15, APCDD1, GZMA, SQOR, TRIM8, SHISAL1, FST, ZBTB16, GALNT15, PLOD1, MGP, ANXA2, SLC29A1, EPB41L3, SLIT3, DNMT1, ZNF486, ZNF223, CMKLR2, MSX1, BCL2L1, MLLT11, ADM2, LATS2, FSTL3, RNASET2, HCFC1R1, CPE, FSCN1, PARP1, EFEMP1, GNPTAB, OSTF1, PTH1R, GTPBP4, IL18, C1QA, RAB11FIP5, DUSP1, PDGFRL, KLHDC3, MGST1, MRGPRF, TRIB3, ALDH1L2, CSPG4, HACD1, CBS, TXNDC12, IFITM5, BAG3, MAP1S, PLPP3, XPC, DPM3, SERPINE1, LRRC17, GPX3, TNFAIP6, GCLM, ADARB1, CDCA5, HLA-DMA, MYH10, SLC38A2, CTNNA1, KCNN4, CA2, AKR1C3, FOLR2, FGL2, CD300A, ITGA5, MATN2, ZNF14, SLC5A8, FADS3, EPS8, DNAJC28, DDX24, THBS1, IDH2, GEMIN4, GCNT1, LY86, DRAP1, APOC1, SPARCL1, IGFBP3, NEK6, NPTX2, GIMAP4, ETF1, TNFAIP3, SLA, LHFPL6, RASL12, HAVCR2, STEAP1, SERP2, OLFML2B, MMP14, IFITM1, MRM3, LRRN3, GPSM2, FCER1G, TGFB3, APH1A

Column: 12672_2025_2944_MOESM1_ESM.xlsx-Table_S2-Genes
Genes (52): GNPTAB, MMP13, PPT1, BTK, MSX1, CALR, COL13A1, PLA2G7, LGMN, FGFR3, TNFSF10, CD74, TXNDC12, CD300A, GSDMD, IL18, FUCA1, CD14, AP1S2, CD36, CDKN3, PARP1, HMGB2, GM2A, LZTS1, HAVCR2, CYBB, CSPG4, ACP5, CTSH, KIF2C, LAPTM4B, MMP11, RRAGD, MAN2B1, CTSZ, LYN, MLLT11, CRIP1, CTSK, VAMP8, CXCR4, E2F2, CTSC, CD84, TYROBP, GUSB, MMP9, MT1G, S100A4, LAPTM5, CD68
